Gene lists read by software from the paper's tables and supplementary files (Rummagene). Names were converted to human gene symbols, whatever the organism studied; row order is not kept.

Genes (7): SEL1L, UFD1, OS9, NPLOC4, AMFR, SYVN1, STUB1
Column: v1.xml-Table_2-ERAD_components

Paper: PMC7644137
